Paper: PMC10588116
Source: Rummagene, which extracts columns of genes from supplementary tables. Genes are given as human symbols even where the study used another organism, and not in the table's order.

Column: 12974_2023_2928_MOESM4_ESM.xlsx-Mac-3-gene; 12974_2023_2928_MOESM4_ESM.xlsx-B-cell-gene; 12974_2023_2928_MOESM4_ESM.xlsx-Microglia-gene; 12974_2023_2928_MOESM4_ESM.xlsx-NK-cell-gene; 12974_2023_2928_MOESM4_ESM.xlsx-T-cell-gene; and 32 more
Caption: (scCITE-seq) to analyze simultaneous RNA and protein expression from control and laser-treated WT and Nr**4**  Additional file 4: Table S2. Differential ADT expression for each cluster from all cells. Avg_log2FC = log2 fold change, pct.1 = percent of cells in cluster that express the gene, pc.2 = percent of all other cells that express the gene, p_val_adj = adjusted p-value for multiple comparisons, delta.pct = difference between pct.1 and pct.2. exp_”cluster” = average expression of the gene in the cluster, exp_world = average expression of the gene in all other cells
Genes (50): CD80, TFRC, TNFRSF18, CXCR6, TNFSF10, IL4R, CSF1R, TLR4, VSIR, BST2, CD163, CD55, PTPRC, CD34, CD36, FASLG, IL15RA, ITGAE, TNFRSF1B, VCAM1, LAMP1, CD86, ICAM2, CD14, CD4, CD68, CD300LG, CX3CR1, JAG1, SIGLEC5, FAS, JAML, CCR3, CD274, CD74, CCR6, CD19, TNFRSF9, CD40, SELL, CD47, SPN, ICAM1, DLL1, ITGB3, PECAM1, SDC1, IL7R, PDCD1, FCER2

Column: 12974_2023_2928_MOESM8_ESM.xlsx-Sheet1-Target_protein
Caption: Single-cell suspensions of posterior eye cups were obtained as previously described [1**8**]  Additional file 8: Table S6. ADT antibodies. ADT antibodies
Genes (52): FCER2, TNFRSF9, C5AR1, SDC1, SIGLEC1, CD68, MSR1, FCGR1A, CCR6, CCR2, PTPRC, SPN, ITGAE, CD14, CD36, CXCR6, TFRC, ICAM2, ITGB3, CD19, IL15RA, TNFRSF1B, LAMP1, CD274, CD47, FAS, PECAM1, CSF1R, CD34, BST2, CXCR4, CD86, CD74, KDR, ICAM1, SLAMF6, CD163, PDCD1, FASLG, SELL, JAG1, CD55, CD4, CD80, SIGLEC5, IL7R, IL4R, CD40, TNFSF10, VCAM1, TNFRSF18, CCR3
